Paper: PMC7089964
Source: Rummagene, which extracts columns of genes from supplementary tables. Genes are given as human symbols even where the study used another organism, and not in the table's order.

Column: fmicb-11-00400.nxml--Cytokines_pg_mL_mean_SD
Caption: P. vivax-malaria patients (n = 81), and patients with other febrile diseases (n = **2**)  Blood cytokine levels in Plasmodium vivax infected patientsIL-2IL-4IL-6IL-10IL-17IFN-βTNF-α
Genes (5): IL2, IL10, IL4, IL17A, IL6
